Paper: PMC6582273
Gene lists read by software from the paper's tables and supplementary files (Rummagene). Names were converted to human gene symbols, whatever the organism studied; row order is not kept.

Column: 41598_2019_45017_MOESM1_ESM.docx-2-Gene
Caption: laterality disorders. The characteristics of these patients are shown in the Supplementary File (Table **S1**)  Supplementary Information Materials
Genes (9): ODAD2 CCDC39 ODAD3 CCDC40 DNAI2 DNAH5 RSPH1 DNAAF3 HYDIN

Column: 41598_2019_45017_MOESM1_ESM.docx-3-Gene
Caption: laterality disorders. The characteristics of these patients are shown in the Supplementary File (Table **S1**)  Supplementary Information Materials
Genes (19): DNAH8 DNAAF3 ODAD1 RSPH4A DRC1 HYDIN CCDC39 DNAH5 DNAI1 ZMYND10 DRC2 RPGR DNAH11 CCDC40 DNAH1 ODAD2 CFTR DNAL1 DNAAF1
